Paper: PMC11593045
Gene lists read by software from the paper's tables and supplementary files (Rummagene). Names were converted to human gene symbols, whatever the organism studied; row order is not kept.

Column: cimb-46-00725.nxml-Table_1-Gene
Genes (7): IL13RA1, AK3, CACNA1H, SDC3, NUP43, SDC1, PGK1
